Paper: PMC9381478
Source: Rummagene, which extracts columns of genes from supplementary tables. Genes are given as human symbols even where the study used another organism, and not in the table's order.

Column: 18_2022_4486_MOESM2_ESM.xlsx-human-Name
Caption: Supplementary file2 (XLSX 35 KB)
Genes (31): TOP2A, CKS1B, LEO1, ERCC8, HUWE1, APC, SART3, RBBP6, CDC34, STUB1, SEM1, HERC1, CALR, ARRB2, NT5C3A, PPIL2, ATG3, ABI2, ZBTB1, GSX1, EP300, RTF1, PJA2, PEX5, SMG5, SNX9, PSMD7, MED1, CD2AP, UBR4, ASB3
